Paper: PMC12282324
Source: Rummagene, which extracts columns of genes from supplementary tables. Genes are given as human symbols even where the study used another organism, and not in the table's order.

Column: Supplementary_Data1.xlsx-Sheet1-Table_SI_Manganese_metabolism-related_genes
Genes (1659): C9orf72, NTRK2, PPP2R2B, ST8SIA4, TFRC, RGS3, RAP1GAP, SELENOI, ESR2, THAP1, CSF2, HSPB8, PADI4, FERMT3, EIF2AK3, SLC2A1, HCAR3, MAP2K4, HSP90AA1, AMBP, F2R, CLCN6, SLC39A1, SP1, PPP4C, CAT, TERT, FDFT1, CXCL12, SLC22A6, MAP3K7, ALPL, SLC8A1, VTN, TAB1, IDI1, HTR1A, ITGB6, MED23, GABRG3, SLC22A11, PENK, APP, CD14, CNDP1, CASP1, B3GALT6, MPP1, PAH, DGKD, KCNH2, HMGCL, NUDT3, IFNA2, FXN, HDAC8, VIP, CAV3, TPO, ADCY10, PCSK1N, POMT1, LRIG1, MGAT5B, ACACA, TRPC4, CST3, CPQ, UGP2, CA2, PGAM1, IL1RN, HSPA5, GALNT1, XIAP, OXT, NFE2L2, CACNA1A, FAM20C, ATOX1, GOT1, SLC22A2, TREM2, GMPPB, GALNT9, IFNA4, IFNA1, GSTP1, SERPINA3, INS, GALNT2, WHR1, CD38, MAPK12, CANT1, MAP2K2, SYK, IL1R1, TFAM, LDLR, C1QC, MAP2K1, PNPT1, NUS1, ACE, IGFBP7, GUCA2B, F2, GBX2, HTRA2, FOXE3, MCMBP, PITPNA, TOP2A, GRIA3, MRGPRX1, ATM, NTS, IL1B, P2RX1, ITIH2, TTBK1, UNG, PPM1F, CCR2, PDXP, IFNA5, INTS5, PITX2, LACTB, CDH1, APLNR, PNP, GRM7, RALGDS, PPP1CC, SST, PLG, GRB2, NEK4, ZAP70, MIP, MDH2, C1S, CCL11, ADCY9, G6PC1, BCS1L, SERGEF, RNASEL, NPR3, NCS1, GPR4, PRDX3, CD69, DFFB, MSH6, GBGT1, VCP, TRADD, ILK, SIK2, EGR1, MAPK10, SERPINF1, ATP2A3, PIK3CA, GNAI1, COX5A, RPA2, B3GALT1, MAG, ANPEP, CYP17A1, IDH1, REXO2, CRP, DHX32, SMOC1, ABCD2, APOE, RPLP2, CAMK2G, NUDT8, SOD3, S100A4, NOTCH3, GSK3B, CHRM3, KCNA1, AKAP12, ATF4, PHYH, TREX2, PIK3C3, SYN3, CHSY1, EGFR, C1QB, SLC1A3, EFHC1, PLCB4, CDIPT, HCN1, PAK4, CYP2D6, ABCA4, MMAB, FLCN, HSPE1, ABO, PCK1, TGFB1, SULT2A1, ITPR2, ADA, SLC24A3, B3GNT2, PDP1, PPA1, GLRX2, SNCAIP, SPP1, HNRNPA2B1, HAGH, FHIT, SDHD, SCN1B, PPP1CB, GABRD, GMPS, RPS6, NEDD4L, NUDT11, ALDH2, PRUNE1, EXTL2, PRODH, XPNPEP2, CXCL3, PPARG, FGG, THBS1, CXCL1, CGA, KAT5, TBK1, ABL1, VHL, NOS1, ADAM15, ILKAP, SIRT1, GSR, TNF, ACP4, CYP26A1, AOC3, GPC3, UGT2B7, FABP12, FTO, PICK1, SLC39A10, SLC6A11, FTL, GLA, ITIH4, KCNJ2, ANXA1, CHRM5, BIRC5, EGF, GRIA4, GALNT16, PTGS2, NF1, MYH6, MTOR, ITGB5, DRD2, ANXA11, SCD, ARMS2, SNCA, UBE2K, REL, TRIM22, VPS35, CXCL2, AKT2, NPPB, GALNTL6, CATSPER1, CDKN1A, GALNT3, VASP, PPEF2, CDK1, PRKDC, FBP1, PRKAA1, ADCY2, UBE3A, COL3A1, SLC1A2, PDHA1, TAT, PRKN, ITGA1, MAOB, PLA2G6, MAP2, CACNG2, RNF216, APOA1, INTS2, BMPR1B, CALR, LSS, YWHAZ, INTS8, DICER1, FOXO1, HIP1, P2RY6, CCL8, PPT1, TF, TIA1, IREB2, STK25, LCN2, RAB3GAP1, LAMP2, CHRNA7, PXDNL, PRDX5, APEX2, LPA, TLK2, HSPB2, BLMH, CYCS, PTHLH, IL6, TGIF1, HK2, NOX4, SCN1A, KEAP1, TESK2, CD40LG, PEX5L, LAMP1, SCP2, SEPTIN7, DGAT2, TRIM45, POLQ, CD8A, IVL, CFH, OAS2, ALPI, NR2E3, CHAT, APBB1, IFNA7, CDC45, SLC1A4, POFUT1, ACKR1, GSS, ECE1, UQCRFS1, UGT1A9, FOXO3, CA3, PCSK9, PPM1B, GPR68, NMT1, GUCY1A2, PIK3R1, UGT1A1, PPTC7, DNAJC6, APOB, ATXN1, OAS1, RNASE3, POLR2L, MSMB, GALNT4, PTEN, KCNT1, ENDOU, GLRX, REST, C1QA, TIAL1, GPX1, EDN1, INTS3, CACNB4, IDE, CCL20, F5, DRD3, LMO4, MAP3K5, PEX5, TEAD1, SLC6A1, ITGA2B, SLC39A8, ST8SIA2, AGER, SELP, SERPINI1, MT-ATP6, B4GALT5, GALNT6, GLS, DBH, EEF1A1, ARAF, IGF2R, SLC4A1, COG2, PIK3CB, ITGAV, CALM1, CX3CL1, SRL, WFS1, CEPT1, AKR1C1, TACR3, ROGDI, MMUT, HTRA1, SLC39A4, PRNP, THG1L, ATR, ADAM9, KIT, PDIA2, CACNA1B, EPO, OCM2, TTF2, CSF1, NAT1, PPEF1, CYSLTR2, HLA-DRB4, EIF2AK2, PRKD1, SHANK3, TRAP1, MADCAM1, ATG14, CYP2B6, MGP, IFNA10, GYG1, BRCA1, NOS2, GYPA, TARDBP, BMPR2, PRDX1, TNNI3, CTH, MPG, RETREG1, CACNA1C, CIB1, CSK, TDP1, HSPG2, JPH3, PSAP, CXorf38, FH, CAPN1, IFNA16, SELENOS, CSNK2A1, CD55, GALNT17, PIK3C2A, TRPM3, VWF, HTR2A, PPIA, TIMM8A, TLR2, POLL, ITM2B, RBM4B, PPARGC1A, HMOX1, POLM, AKR1B1, AMHR2, SLC25A24, GABRB3, WARS1, EIF2S1, IFNB1, CD46, ADIPOQ, OTC, GUCY2C, F8, ADPRH, LEP, B4GALT7, MPPED2, PVALB, INTS9, SMG6, NFKB1, HELB, IL2RA, NKX2-1, STIM1, TSPO, RPA1, RCVRN, SLC22A8, PPM1A, GUCY1B1, TNFRSF1A, AGT, CYB5A, LRRK1, GSN, CNDP2, QDPR, TUBA4A, LRP1, MT-ND1, PEBP1, SLC31A1, TST, ERCC2, OPCML, FOXL2, POLR1A, SNCB, CD274, HCAR1, FOXM1, SIRT3, AGK, HVCN1, GFAP, FUS, ERVW-1, H6PD, SPAST, NRM, CYP1A2, AKR1C3, ANXA4, ANXA5, SLC5A7, RPS27A, UGT1A6, FUT7, GRK5, MAPK8, EXD2, IGFBP1, SGCB, ALKBH7, NNMT, DNM1L, SPG21, B4GALT2, CACNA2D2, CYP11A1, PTGS1, SGCE, ME2, CFL1, CCL2, ROMO1, HCRT, GPD2, CALB2, APOC3, TRPC1, TFAP2C, APLP1, APEH, IL10, C3, POU5F1, MYC, MCOLN1, PRIM1, BTG2, ACO1, CCNB1, ABL2, PTPN12, ERN1, ELANE, MB, FYN, ANTXR2, PHLPP2, TOLLIP, VCAN, DUSP19, LMNB1, PPP1R12A, NFKBIB, POLH, ACVR1, RUNX2, GRP, IDH3B, TPPP3, ACSM2B, POLI, UGT1A3, LHCGR, BMP6, CCL19, HSPA8, AOC1, STAT1, RPS6KB1, AXL, FOS, HLA-DRB1, RELB, TBP, CSN2, NR3C1, TFAP2A, INHA, FBXO7, HIF1A, IGF2, SLC7A4, GALNT14, PPP2CA, LPL, DNER, ABCB1, ITGA7, PIM1, XDH, ACO2, HCK, MANBA, FMR1, PLCG2, GALNT13, ABCA7, PIK3R2, IL3, PDXK, FOXP3, SELENOP, PIF1, BCO2, DHPS, SORT1, CALU, AKT3, DHDH, TGFA, BECN1, CREBBP, PAPOLA, MPPE1, ULK1, FGF2, TNFRSF12A, IFNA17, CHMP2B, PRKACA, TAGLN, HDDC3, GLUD1, METAP1, ADAM10, JAK2, STATH, ADPRM, TPI1, BNIP3, CDKN3, TNFSF12, TOP2B, MS4A1, ITGB7, CETP, MAP1B, CACNA1G, PCOLCE, ADORA3, PARN, CACNA1H, KYNU, SLC39A9, SORL1, UBQLN2, CS, RPE65, ACVRL1, HNRNPA1, JUN, TMEM165, CLU, PIK3C2B, MAPK14, PDIA3, ATXN3, CAV2, NPEPL1, SLC18A2, KCNH1, NMNAT1, CDC25A, CACNA1E, MMP1, DUSP1, SETD2, TPST1, SLC6A13, SLC6A4, XYLT2, NAMPT, SOD2, PPARA, BDNF, TIMM23, TLR3, DYNLRB2, TUBA1B, ALPG, GSTT1, EDN3, ATP2C1, IDNK, A2M, KHDRBS1, RGS19, BMP2, ARG2, CRYAB, RAG1, GALNT7, PGK1, SCN8A, TRPM6, IL1A, CACNG3, RAD51B, GALNT18, SLC22A5, PIK3CD, PSEN1, CSTA, GRIA1, GRN, VCAM1, XRCC3, SCG5, CGB5, PXN, PRKCD, COL4A1, ATP2C2, GCNT2, BMP1, MT1G, GDPD1, PGK2, CCL18, STAR, ITGB1, CAST, MGAT2, CD28, SIGMAR1, ME1, LIPE, B3GLCT, C9orf85, PRTN3, PRKAB1, PRKG1, CYLD, TH, ADORA1, CLN6, DTYMK, SLC20A2, GABRG2, PRKCB, PDE4A, MOBP, SDHB, YY1, TRPC6, MPV17, LRRK2, TFR2, ICAM3, CYP27A1, TTR, CA9, HTT, APCS, FASN, AMY2A, CYP2A6, CDKL5, PIK3R4, GAMT, CXADR, TRAF2, LDHB, IDH3A, PPME1, LIPC, DNAJC5, GUCY1A1, CYP1B1, CXCL6, DPYS, ATP13A2, HSPD1, IFNA14, OGT, RNASEH2A, CFTR, MMP2, MTHFR, PDE9A, PTGIR, HTR2C, MMP10, STAT3, PPM1D, GKN1, PPP1R2, CRH, PRIM2, SCO1, IFNA13, GATA1, TREX1, CCL21, MIF, KCNK9, CROT, CTLA4, CCR5, DNMT1, POLB, ACHE, BMPR1A, BDKRB2, NRAS, SDHA, IMPA1, RCN1, BCL2L1, NRG1, CCL7, KIF5A, BCAR1, MCU, CHRM1, FOXO4, ATP1A3, SLC10A1, NUDT7, SLC17A5, RIMKLA, ALDH7A1, CTSB, AASS, SYT1, SFTPB, MME, MATN1, HSPA4, GUCA2A, ATP7B, CSF1R, CXCR3, CSN1S1, BLVRB, BLOC1S1, PHKA2, LIF, LMNA, KCNJ5, CBR1, UCP1, MOCS2, CDK7, PLPBP, CHIT1, GSTA4, PNKD, HMBS, CHAD, ACVR2A, SLC12A5, OPTN, IFNL3, CDK4, PGD, KCNQ3, HEPH, POR, TRA, TRH, SLC39A14, QPRT, SLC20A1, RPS6KA3, PCK2, TRPM2, SFTPD, PITX3, SLC5A8, CSNK2B, TYR, HELLS, GAL, PHB1, SLC38A3, NAT2, CISH, C1D, SMG1, GLUL, AFP, BCL2, ACVR1B, GALNT15, PLAUR, NEFL, SULT1A3, POMGNT2, CCL1, TNFAIP6, P4HB, TOMM40, SERPINB2, CD27, PON1, CEL, ACACB, PPP5C, BARX2, MPO, CPT2, GLO1, GNAI2, PTP4A2, NHLRC1, IFNG, SCGB1A1, DAXX, CD4, BAG3, B2M, SLC34A1, ACSM1, MYH14, LARGE1, SRR, CDK2, MAPT, BCHE, MMP3, NUDT15, ATP8A1, GPX2, RBKS, SLC25A20, CRYAA, IL1RAPL2, MPV17L, RAD50, SUCLG1, TOR1A, PROM1, PPM1L, B4GALT6, CCR3, D2HGDH, FN1, MGAT5, ADAM12, UGGT2, MFAP2, CD44, B4GALT4, CYP20A1, GPX4, A3GALT2, ICAM1, SREBF2, CCN1, AIFM1, SCN2A, MICU1, HSD17B10, SCARB1, APEX1, ABCC4, APBB1IP, CXCL8, KIF5B, SLC40A1, SLC25A40, SLC30A8, MIPEP, FNTB, SOD1, PLCG1, IL23A, GBA1, PEPD, GRM5, NCAM1, AQP4, CCNA2, RAP2A, GCH1, IGF1R, RTCB, PRRT2, B3GALT2, PDE8A, TIMP1, RANBP2, UGGT1, ACVR2B, LALBA, PTK2, SLC24A2, CES1, PTH, ACVR1C, DROSHA, VRK1, HMGCR, ALDH4A1, ENO1, METAP2, LONP1, IAPP, HDC, PPP1R1B, SLFN14, RIMKLB, JUP, TRAF3, GNAO1, TLR4, ADAMTSL1, CACNA1I, IL13, SAG, PDE3A, RPGRIP1L, GPT2, ERBB2, ISG20, SNAI1, PRDX4, IL4, ACTB, IFNA6, PISD, HBG2, PPIG, SPG11, FUT4, ACP6, STING1, NOS3, STMN2, F9, S100A8, BACE1, GAA, XRCC1, SNCG, RYR1, GALNT11, YES1, PPM1G, POLA2, GALNT12, SUMO1, ATF6, TGFB2, DIABLO, B3GAT3, P2RY1, ITGB8, FTMT, EPHB3, CHEK2, AMY2B, MRE11, CREB1, CD47, IDH2, PPARD, B3GAT2, XBP1, PRKACG, SERPINA7, MASP2, MAPK3, GMPPA, KCNQ2, FNTA, TGFBR2, ITGAL, CHEK1, APOC1, ACSM4, INTS6, ABCD1, GIPR, GRK6, HRAS, VEGFA, GGT1, MAF, RHO, TOP1MT, PON3, GALNTL5, ABCA1, FGA, CTSG, CAV1, NUDT10, APOC2, PDE5A, TRIM9, GRID2, NDUFS4, COL1A2, IDH3G, TP73, ANXA3, HFE, PURA, EPM2A, SLC11A1, DCTN1, DNTT, ITGAM, SUPV3L1, FABP3, NEDD4, DCP2, NQO1, SULT1A2, H1-2, ALPP, CXCL10, RPS6KA5, GOLGA2, S100G, PKM, RNGTT, PRL, INTS11, RIPK1, C5AR1, CHPF, TNFSF13B, GOLIM4, LIG1, GCLM, S100A9, EIF5A, FIBIN, UCHL1, SEC23IP, HCN2, CSTB, EIF4EBP1, FGF23, SPR, TNFSF10, C12orf57, CSMD1, NID1, CXCR4, CTNNA1, EIF4G1, DDC, KNG1, PRIMPOL, TBXA2R, HPRT1, CYP1A1, PDCD1, PON2, HAO1, AKR1A1, DYRK2, ARG1, SYP, PPIB, TNFRSF1B, CHPT1, STK24, STXBP1, GALNT5, GDF15, CLDN10, NUDT9, CSRP3, PLA2G2A, SLC31A2, PDGFB, COL2A1, UGT2B4, HRG, GABBR1, RAI1, GAL3ST4, TRPC3, NPY, DMRT1, INTS7, IGF1, CARNS1, GUSB, MTR, CAMK1, TUBA1C, AHR, SLC6A3, ZNF160, AQP7, PLAU, COL18A1, NUDT12, GAD2, SCARB2, SERPINC1, GHR, TPH2, SERPINB3, FECH, GUCY2D, RGN, PTGDS, CCL5, RAP1B, NAPRT, HLA-DRB5, NEK11, FLNC, AS3MT, CASP9, SUOX, TKT, ALDH3B1, SBSN, CCL4, LTA, DCD, LCT, PIK3CG, IRS1, ACP3, BAIAP2L1, FUT3, NFKB2, GLS2, DNASE1, ADRB2, PHLPP1, NEK9, HSPB1, CALCR, HLA-DQB1, HSF1, UMPS, RAP1A, FTH1, NAGLU, SV2A, PPM1E, SULT1B1, WRN, G6PD, BTD, DPAGT1, SP3, ACSM5, IBSP, ENO2, SCAF11, HMGB1, GSTM1, SQSTM1, OMP, MET, RELA, MGAT1, POLK, COMT, PDGFRB, GOLGB1, TRPV1, HNMT, B4GALT1, CXCR2, KDR, TP53, PLAT, POLRMT, NOX1, STK11, NUDT16, ITGB3, DDX3X, FPR1, POMGNT1, HP, S100B, PTK2B, TGFBR1, SAA4, APOH, TLE3, MTTP, MID1, MYOD1, STH, SLC30A10, HCAR2, ENDOG, XPNPEP3, CSNK2A2, IL17A, CHKA, ATXN2, DUT, PSEN2, GAPDH, NPM1, POMT2, CYP3A4, SLC35A3, COX11, CLDN1, HSP90B1, NPC2, CEBPB, SERPINA1, SLC16A3, CASD1, PIAS4, OGG1, ITGA5, DPP6, HSPA1A, PFN1, ESR1, CCL23, MAOA, BIRC3, SLC8A3, OGDH, CLN5, LARGE2, FAS, RHOA, B3GAT1, B4GALT3, DBN1, TGM2, ACSM3, APRT, ITPA, COPE, ITGA9, FOXP2, CYP2C9, RPLP1, TAP2, SULT1E1, LCMT1, ELAC2, HGF, CTNND1, SETD7, PHOX2B, CDH2, XXYLT1, MT1E, SPN, SLC2A4, GALNT10, CGAS, FUBP1, SERPINE1, COL4A3, CSGALNACT2, SLC11A2, CASP8, FADD, VLDLR, GRK1, ATP13A1, AGMAT, TXN2, NGF, PC, FEN1, ITIH1, ITGA4, BCKDHA, MBP, GPT, SHC1, BAX, CCL3, INTS12, IFNA21, SLC39A2, DDIT3, SLC25A17, GATM, BMI1, EXOC2, BACE2, ST3GAL4, NBN, SLFN11, RAG2, AKT1, MUTYH, UVRAG, GALNT8, CCNF, PRKRA, PINK1, H2BC12L, SELL, TREH, GPX3, HRH1, SELENOF, PPM1M, ACMSD, NOTCH1, CSGALNACT1, AGO2, FASLG, CAPN10, MAPK9, CARD16, SLC16A1, ATN1, RAN, ARSA, CD70, PARP1, CHCHD10, INTS4, NUDT19, PPM1K, AHSP, EPHX1, CFB, DRD4, SLC25A3, PCNA, PTPN3, CMKLR1, PNPO, KLHL26, ATP2A2, SELENBP1, DNAH8, MPP2, CTSD, CYBA, SLC25A39, TJP1, NUDT4, GSTA2, AGTR1, PANK2, TBC1D24, KPNB1, SFN, TMSB4X, TYROBP, TMEM106B, CSPG4, PITRM1, ITGA2, TNFRSF25, ELN, ITGB2, SELPLG, NPC1, TXNIP, BCR, MAP3K11, ADCYAP1, PTPA, LCK, SLCO2B1, KLLN, TRPC5, GALC, PPP2CB, HCN4, CCND1, TDP2, ITPR1, ACP5, ORAI1, TNFAIP3, CD36, ATP7A, NRF1, SRC, DGKQ, INSR, CD40, KRT19, PID1, INPP5F, NLRP3, SLC5A1, GABRA1, ACP1, LBR, RNASEH1, HMGCLL1, OXA1L, ADAMTS13, ADAR, DDB2, APAF1, IL2, CYP2D7, MAP4K1, LTF, M6PR, KLK1, ALAD, CNNM4, GSTM3, DPM1, POMC, MTPAP, EDN2, POLR1C, GP1BA, SPTLC1, PPP2R1A, ASS1, UGT1A4, HEXA, TGFB3, DGLUCY, GYG2, SLC41A2, LGALS1, PPP6C, SLIRP, LAP3, COMP, DNPEP, IFNA8, PRKCA, ME3, SLC39A5, LYN, TESK1, CASP3, MFSD8, XPNPEP1, NEU1, KLK14, P2RX2, ALAS1, CP, POLG, POLA1, PCDH19, TXNRD1, POLR1D, IL18, CERS1, CUL2, SULT1A1, PPP1CA, TRPM7, CLEC4A, CALCA, CBS, SIRT2, PARK7, CD9, NUDT18, TXN, NFKBIA, DNA2, CHSY3, AR, CCN2, ALB, UCP2, GRM1, NPPA, APOA2, MMP9, ALK, ETHE1, RRM1, IDO1, IL7, MAPK1, ACSM2A, CYP2E1, PDE4D, PXDN, NPR1, ANGPTL4, RPS19, SELE, DDO, UCP3
